Source: Rummagene, which extracts columns of genes from supplementary tables. Genes are given as human symbols even where the study used another organism, and not in the table's order.

Genes (394): MAD2L1, CALD1, CYRIA, FKBP14, ACSL5, DYNLT1, RNPC3, TM6SF1, IL18BP, USP2, MDM2, DNAJB9, USP30, KLHL24, GAPVD1, ATP2B2, CD151, MED7, CUL1, DNM1L, CEBPG, LRRK2, CREM, RAD17, ACACB, MYO6, NNAT, FUCA2, FMR1, PUS1, SF1, RBM12B, GNL3, UHRF2, HNRNPU, CELF2, SNCB, EIF3A, MAFF, TMEM161B, APLP2, SCD, WASL, RBM39, TBL1X, IGF1, MUC4, FUBP1, GALNT1, ABAT, ZMYND8, ABHD2, GAB1, TMED5, AKIP1, PDCD2L, TSNAX, WDR70, ZMYM5, GSPT1, TP53INP2, CKAP4, CDC42EP3, VCPIP1, SRPK3, EPHX2, CD34, MED13L, CDK4, MMP28, PNN, CEP295, PPP1R10, LIPC, ACER3, RYBP, ARMCX3, SNX14, SOD2, PFN1, CAV2, TEAD1, DLGAP4, RBSN, FOXN3, HIGD1A, CEBPD, CALR, ITGAV, PDE7A, NKTR, SLCO2A1, SPATA20, PRSS23, ANKRD10, SCAMP1, JARID2, RORA, RETREG1, MRPS18C, TBC1D9, DCLK1, FIG4, KIAA1328, ASXL2, LCMT1, CUX1, PLRG1, FXN, DGKE, TYW2, PTPN4, FBXL14, DNAJB6, MSTN, CS, H2BC12, IRS1, PSMC6, RRP36, PPP1CB, MXRA5, ATRN, WBP2, NR2C2, CTSC, PDGFA, ODF2L, IGFBP5, ZDHHC16, CCDC50, SLF1, EMC3, NRXN1, HNRNPH1, DUSP10, SELENOW, THNSL2, MME, GJA5, SAP30, ADCK2, SAR1B, SLC5A1, ACOT6, TRIM44, ACKR3, SCP2D1, MAN1A2, BMPR1B, ATP6V1A, BCL6, SC5D, ATP6AP2, RBPMS, STN1, GPRC5B, RPLP1, AGPS, KCMF1, DCAF5, TGFB2, RPP25L, GPI, RPN2, COPS8, ZAN, NUDT6, EXOSC3, CCDC6, ECI2, GHRHR, EDEM3, GEM, ITGA6, NFE2L1, DYRK2, POU2F1, LPCAT3, TXNDC11, WDR43, FRZB, MPDU1, TCERG1, ADAM9, NEDD4L, TBC1D12, EBAG9, ACSL1, MFGE8, PIK3C3, ISOC2, SRGN, RBM25, ARPC1A, TPR, DAP, CCL19, UBXN6, RAP2A, BTG2, SH3KBP1, RAB22A, TSLIG3C, TRIM27, CTSH, MMP9, FAP, STAMBP, TMEM44, ACOX3, CKS2, LRFN2, LTBR, PPP1R9B, HSD11B1, PUM1, CTDP1, AHCYL1, PERP, UPF3B, MAP3K7CL, TM2D2, ACACA, DBNL, TRIM26, KREMEN1, RRM2B, ARF3, RND3, EHD1, CRY1, ID4, STAT2, PTPRK, PNISR, ZFP64, C2CD2, YEATS4, MTF2, PAFAH1B3, KDM6A, EIF4A2, CREBZF, SFRP2, SF3B4, EPB41L3, CCDC39, TPPP3, KLF5, PHF20, TRPM7, CASD1, MCFD2, MLLT11, ADIRF, LAMA2, FST, C1orf21, DUSP7, SCPEP1, HMGB2, S100A16, HOXA10, PTGFR, UFD1, FKBP5, SBNO1, CXXC5, STT3A, RDX, TUBE1, TMEM98, GATAD2A, TBC1D4, TLR3, COL1A1, KLF9, RAD1, CAST, KIAA1217, CLIC5, AGRP, CDC23, TRMT11, MTSS1, IL12RB2, CDK7, TGFBR1, SELENBP1, BRAP, SHPRH, USP28, ALDH1L2, TANGO2, APOBEC1, GNAI3, IGFBP6, PLCD4, PRKAA1, SLC4A7, CNKSR3, TNC, FUT2, PDGFRL, RAB3GAP2, TAOK1, MAGI3, SLC30A9, HSF1, SS18, RXYLT1, SIRT1, R3HCC1L, PRMT3, PPP1R3B, HSF2, SLC5A6, TBP, TANK, EIF2B2, YWHAZ, NKRF, PKN3, CYP24A1, MMP1, MEOX1, HNRNPA2B1, BAG3, G3BP1, TRIB2, WDR75, LPIN2, DDX3X, YTHDC2, PARVB, SCARB2, KIF21A, MED10, DR1, ATP1A2, RFX1, SPO11, MGAT2, CLDND1, PRKAA2, LCORL, ST6GALNAC6, SAV1, ATIC, TMED10, BDKRB1, PLOD1, GSTP1, MAP3K5, CORO1C, B2M, HRC, MXI1, CPEB4, TEX264, GRK3, FABP5, TUBB, TTN, CCNT2, DSE, BTG3, ABCC4, DYNLL2, MEPCE, PRPF39, OSGEPL1, ANXA8L1, CLEC1A, MLLT10, AUH, SRM, LRP6, PRKAG2, GGA2, SLC25A13, ZBTB38, SLC3A1, PDK4, MPHOSPH10, TENT5A, NUSAP1, DBT, RNF144B, MKRN1, LRRC17, SF3B1, ACLY
Column: pone.0035583.s001.xls-Sheet1-Unnamed_1
Caption: intervals, distances from the closest marker and classification as cis-/trans- eQTL is provided in **Table S1**  Genome-wide significant eQTL with high quality target probes: eQTL peaks, target gene locations, flanking markers, confidence intervals, distances from the closest marker, and classification as cis -/ trans - eQTL. (XLS)  Click here for additional data file

Paper: PMC3335821
